Paper: PMC8678908
Gene lists read by software from the paper's tables and supplementary files (Rummagene). Names were converted to human gene symbols, whatever the organism studied; row order is not kept.

Column: v1.xml-Table_2-Gene
Genes (5): IFIH1, RIGI, TLR3, TLR7, TLR8
